Paper: PMC4907821
Gene lists read by software from the paper's tables and supplementary files (Rummagene). Names were converted to human gene symbols, whatever the organism studied; row order is not kept.

Column: v1.xml-Table_1-Co-expression_with_IL6R
Genes (16): BCL6, BTN2A1, ID2, IL18R1, IL18RAP, MAN2B1, MED12L, NDST2, NOD2, NSF, P2RY13, RTN1, SLAMF1, STAT6, STOML2, TLR1

Column: v1.xml-Table_2-Unnamed_5
Genes (15): BCL6, BTN2A1, ID2, IL18R1, IL18RAP, MAN2B1, MED12L, NDST2, NOD2, NSF, P2RY13, RTN1, STAT6, STOML2, TLR1
